Source: Rummagene, which extracts columns of genes from supplementary tables. Genes are given as human symbols even where the study used another organism, and not in the table's order.

Genes (819): EPAS1, NUMA1, CDH17, FOXR1, PTPN13, ELN, MYO5A, NSD2, CREBBP, ZNF479, NFKB2, CCNE1, FUS, CAMTA1, KMT2D, MYCL, ACVR2A, FANCF, H3C2, SEPTIN5, SS18L1, PTPRT, MT2A, HOXD11, HEY1, RIN2, FOXL2, CDH1, PRKCB, PTEN, FLI1, IKZF1, FES, BCL2, PICALM, LYL1, CA2, MLLT3, TRIM3, AK2, MLF1, SMARCB1, JAK1, CASP8, KEAP1, RSPO2, SH2B3, LMNA, ALB, DCAF12, BCOR, RCC2, DROSHA, PPP6C, ZNRF3, MED1, SF1, STK11, TNN, FGFR3, CTNND1, CTNND2, TCF7L2, CSF1, STAT5B, CHD4, STRN, BUB1B, KLK2, MLLT11, SMAD3, ARHGAP26, HOXA11, CHEK2, BTK, BCR, CDKN1A, CDKN1B, UTY, MAP3K13, BCL11B, DDX1, ACKR3, MAL, TET1, ATP1A1, F7, PTPN6, TCL1A, CBL, YOD1, MUTYH, PDCD1, HSP90AA1, DDB2, DDR2, RET, GMPS, FGFR1, PABPC1, AKT1, ELF3, CTNNA2, RAF1, CA4, KLF4, FH, BMPR1A, ETV6, ARHGAP5, TNFRSF17, SETD2, FIP1L1, SOCS1, ITGAV, AXIN2, MGA, ZFHX3, RAD51B, KAT6B, CACNA1D, EPHA3, NR4A3, ACSL6, TET2, SOX2, B2M, CYLD, TH, BRAF, ECT2L, POLG, ATRX, THRA, PIERCE2, FGFR4, ABL1, RPL22, CNTNAP2, CTCF, XPC, PTPRC, BLM, TRRAP, CDH10, MAML2, DCT, IL21R, RBM15, TLX3, EBF1, APC, TRIM27, NCKIPSD, AIP, KAT6A, PER1, SEPTIN9, MRTFA, PALB2, IL6, JAK3, LIF, EN1, COL3A1, TENT5C, CCND1, PHF6, JAZF1, TCEA1, PIK3CA, NF2, F12, RNF2, U2AF1, RSF1, REL, CP, TFE3, BIRC3, ELL, KIAA1549, DEK, MLH1, NT5C, ERCC3, CCR7, PRDM1, AKAP9, STAT3, FAM135B, TCP1, DNMT3A, BCL3, DCD, TSC1, CR1, PLCG1, XPO1, BARD1, IRS4, SS18, CDK12, EGFR, ZBTB1, CSF3, TSC2, PRRX1, TCF3, TFPT, NCOA2, CBFA2T3, NUTM1, CDH11, LMO1, EZH2, FANCA, RDM1, LARP4, RPL5, SKI, PHOX2B, QKI, ATR, CBLB, HOOK3, CD79A, PPP2R1A, FNBP1, HOXD13, TRIM33, MAP2K1, GPC3, RGS7, SDHC, TBP, F3, ALK, TFG, CNBP, ARHGEF12, CDC73, POLE, LRP1, NTHL1, PRCC, SALL4, KDR, PRPF40B, TRIM2, TLX1, BCL7A, WAS, CIITA, NF1, IKBKB, MYC, SMAD4, F5, TEC, PBRM1, COA1, NUTM2A, EED, HERPUD1, H4C9, SRSF3, ATIC, RNF4, ARAF, ID1, MLLT6, PDE4DIP, IST1, ZRSR2, FST, CDC6, BCL9, EIF1AX, RAD21, BRCA2, MAP2K2, CD79B, PSD, WWP2, SUZ12, CDKN2A, ZNF2, DNAJB1, KDM5C, SMC1A, PDGFRB, TNFRSF14, FAT4, USP8, HOXA13, DCAF12L2, HLF, P2RY8, CREB3L1, GK, CBLC, SETBP1, NFIB, KDM5A, CSF3R, RHO, TAT, FAM131B, SUFU, VAV1, ZEB1, ASPSCR1, PAX8, BCL2L1, LCP1, KAT7, SIRPA, CYSLTR2, CLIP1, CARS1, HSP90AB1, ACSL3, SSX2, MLLT10, TAF1, NTRK3, C6, FLT3, ARNT, PC, AFF3, OMD, KMT2A, NFATC2, PMS2, GLI1, COL2A1, ZNF429, TRIM24, PDGFRA, BCL2L12, SMARCA4, TRAF7, AKT3, KTN1, RAP1GDS1, RUNX1, ZNF331, CD27, WIF1, WT1, TAF15, CCNB1, FBLN2, BRD3, MYB, CDK1, RUNX1T1, CALR, DGCR8, ELK4, ERCC5, MDM2, MYCN, BCL9L, RAN, FOXO4, TPM3, HMGA1, SPOP, CER1, GRM3, NTRK1, LAT, KMT2C, MSH6, TP53, SRGAP3, ERCC4, CRNKL1, MTA1, HOXA9, H3-3A, CLTC, AR, PDCD1LG2, NUP214, SYK, EIF4A2, SMARCE1, KRAS, BCL11A, DICER1, STAT6, CNOT3, MSI2, C5, MN1, HIP1, HNF1A, CCND3, ELF4, RECQL, DDX3X, PAFAH1B2, SMARCD1, CSF1R, DAXX, PPM1D, CA1, MTCP1, NUTM2B, TSHR, TBL1X, SI, MSH2, PTPN11, SHTN1, KIT, PCBP1, HMGN2, MECOM, IL7, CHCHD7, CRTC1, WWTR1, TNFAIP3, PSIP1, NSD1, GRIN2A, BRD4, MAP3K1, RAD51, SH3GL1, GATA2, FCRL4, ARID1A, BCL6, MPL, FOXO3, CREB3, CS, NRAS, POLD1, CUL3, TNF, CCR4, UBR5, CNBD1, PRF1, JUN, GNAQ, CD2, PDGFB, PPARG, EP300, TFEB, ATP2B3, CUX1, PPFIBP1, KCNJ5, TF, TNC, F2, SSX1, PMS1, AXIN1, TBX3, MTOR, LRP1B, RPN1, ROS1, CD7, CREB1, RECQL4, CREB3L2, AMT, LRIG3, MSN, TBL1XR1, NSD3, GATA1, FBL, CDK6, ABI1, CCNB1IP1, PDE4D, S100A7, CRTC3, BCLAF1, GC, CD74, SGK1, MET, TCF12, HNRNPA2B1, RSPO3, ACVR1, ARHGEF1, FLT4, ERG, FBXO11, AMER1, NAB2, WNK2, PCM1, CANT1, BRCA1, ATF1, AK3, ERBB4, NCOR2, PWWP2A, CYP2C8, ID3, TMPRSS2, GNAS, ERBB2, GPHN, ASXL1, FIBP, RHOA, LARP4B, FANCC, ETV1, KNL1, FHIT, CDKN2C, PARG, MUC1, TBXT, MYH1, CHST11, FANCD2, FAT3, BAP1, TCF7, LCK, EPS15, MAPK1, EGF, TP63, MYH9, ASXL2, MDM4, HOXD1, CHD2, SLC45A3, ZNF19, GOLGA5, NIN, ERBB3, MB, PTCH1, ATM, IDH2, CDK4, FANCG, KDM6A, PTPN1, IRF4, SEPTIN6, PLAG1, TAL1, ETNK1, CNTRL, WDCP, DCC, EBP, PML, DDX10, RNF43, AFDN, LHFPL6, GOPC, CIC, CTNNB1, BRIP1, SDHB, RARA, GAS7, FAM47C, ABL2, EML4, SMO, GNA11, MYD88, ZMYM3, MAX, SP6, USP6, FBXW7, TG, RP1, CEP89, MAF, PREX2, NFE2, YWHAE, FAT1, LIFR, FANCE, FAH, ZNF384, ALDH2, AFF1, PAX5, NPM1, FKBP9, IL21, POU2AF1, NKX2-1, TPM4, FGFR2, HR, MB21D2, TGFBR2, C7, SP9, RB1, ZNF3, RCE1, TOP1, HMGA2, NRG1, ERC1, SLC34A2, OLIG2, ZCCHC8, CBFB, CCNC, DDX6, EPHA7, AK1, THRAP3, PRPF4, NOTCH1, DRG1, OTC, TNK1, BUB1, MAFB, STIL, ARC, STAG2, CD28, NCOA1, NCOA4, PDC, SND1, PF4, MED12, MAP2K4, RANBP2, ITK, RD3, POT1, CCND2, CDC7, CEBPA, APOBEC3B, CSMD3, EWSR1, NBEA, TK1, PRDM16, BMP5, KDSR, CHST1, NFKBIE, FAS, POU5F1, SET, CHIC2, FCGR2B, CDX2, ANK1, PAX3, HIC2, PIK3R1, EIF3E, PRDM2, FOXP1, MLLT1, SPECC1, FOXO1, RNF213, DDX5, ZNF521, TPR, ECT2, UBP1, SP1, VHL, SMAD2, MITF, ETV5, RGPD3, VTI1A, RHOH, RMI2, CHD7, CXCR4, EXT2, LMO2, MALT1, KL, PBX1, NDRG1, TFRC, SRC, FOXA1, ERCC2, KLF6, NBN, MNX1, APOB, RABEP1, EIF1, DUX4, HLA-A, SBDS, XPA, DNM2, LSM1, DCTN1, PRKAR1A, HOXA1, CARD11, C3, KIF5B, JAK2, OXR1, RAC1, PTK6, MMUT, MEN1, NFE2L2, ARID1B, SF3B1, ISX, CRLF2, CCDC6, NONO, ETV4, KNSTRN, WRN, PAX7, TMEM127, CLTCL1, FLCN, PIM1, PRKACA, PIK3CB, RPL10, LPP, COL1A1, LEF1, BIRC6, HOXC13, SDHAF2, LASP1, EXT1, NCOR1, RLF, H3-3B, RBM10, IDH1, NACA, STAG1, GATA3, CLP1, HRAS, NUP98, AFF4, MAP2, SDC4, AKT2, HIF1A, SDHA, FEN1, HOXC11, ARID2, SP8, ID2, FLNA, IL7R, A1CF, ROBO2, SFPQ, SPEN, BCORL1, IL6ST, EZR, NT5C2, RALGDS, LSM14A, SDHD, TERT, CD209, TRIP11, ZBTB16, MUC16, FSTL3, BCL10, POLQ, FUBP1, CEP43, CD274, LZTR1, SFRP4, PTPRB, ESR1, PTPRK, MUC4, MYH11, IK, NOTCH2
Column: 41525_2021_229_MOESM2_ESM.xlsx-Supplementary_Data_1b-Unnamed_3
Caption: Table **1**  Supplementary Data 1

Genes (781): AFDN, DDX5, C7, FST, MED12, AK1, BUB1, TRIM3, ECT2L, WWP2, IST1, PARG, SLC45A3, PICALM, FKBP9, CCNE1, AKT2, CBFA2T3, MLH1, ATR, FLNA, FGFR4, RLF, SLC34A2, KAT6B, TOP1, JUN, COL1A1, GRM3, CEP43, NCOA1, NRAS, EXT1, APOB, PTEN, IRF4, RAD51B, BCL3, PTPRK, GATA1, LEF1, NKX2-1, RUNX1T1, TET2, YWHAE, BCOR, KEAP1, XPA, FCGR2B, BIRC6, CHST1, CEBPA, NUP98, OMD, MYCN, HIF1A, PRRX1, FBLN2, AFF1, SMAD2, PTPN6, HRAS, ERBB2, CNOT3, KAT7, WAS, STAG2, TNC, FEN1, PTPN13, ACSL6, RHOA, DNAJB1, MNX1, IL21R, SGK1, FCRL4, MSH6, KNL1, FAS, EED, HSP90AB1, CER1, KLF6, NCOR1, BCL10, NF1, FLT4, MLLT1, FANCG, PPARG, WIF1, DICER1, H3-3B, CNTNAP2, POT1, RPL5, BCL2, KTN1, SS18, MSN, RP1, TSHR, PRDM2, PRPF4, TRIM24, LCP1, NFIB, TET1, SRSF2, DDR2, FBL, NF2, UBP1, ETV1, CDH11, EBF1, CD2, PRF1, PIERCE2, RNF4, ASXL2, CIITA, HLA-A, TBP, BIRC3, RALGDS, DDX1, IL2, LRP1B, TERT, SYK, NR4A3, JAK1, CSMD3, FAM131B, FAT1, GMPS, ANK1, IDH2, CCR4, FGFR1, FLI1, CREB3L2, TBXT, EN1, DCAF12L2, OXR1, DEK, LARP4, CCND3, CREB1, LMNA, MED1, RCC2, HLF, DGCR8, PIK3CB, RDM1, EPS15, CHD7, LPP, ARHGAP26, EIF4A2, FGFR3, RGPD3, CCR7, MYH11, UBR5, LIFR, SUFU, RNF213, SET, ZFHX3, COA1, HIC2, SRC, LZTR1, TCF3, CARS1, CHST11, KRAS, SDHAF2, HOXD1, IL6, CLP1, VAV1, EGF, AKAP9, NCOR2, MYH1, PTK6, EPAS1, FANCE, MLLT11, PDGFRB, CCNB1IP1, FAH, PIM1, ACKR3, ZRSR2, TRIM27, BTG1, SP8, FUS, LASP1, ISX, KDR, SH3GL1, SRSF3, ROBO2, IRS4, AMT, ATP2B3, TAL1, ACVR1, NUTM2A, NSD1, DRG1, BCL6, PRDM1, MAP3K13, DROSHA, KDSR, ZBTB16, PDGFB, MYC, RAD21, WNK2, ARC, CLIP1, F3, MLF1, F12, DCT, ZNF2, ALK, CDH10, KDM6A, F2, HNF1A, NTRK1, DAXX, TRAF7, MLLT3, HOXA11, SS18L1, FOXO3, USP8, MAX, NCOA4, PPP6C, FGFR2, CDKN2C, PCBP1, ATF1, MEN1, KNSTRN, CTNNB1, AMER1, FAM135B, CLTCL1, BCL7A, MECOM, PHF6, NBN, HOXD13, CCND1, PTPN1, NT5C2, ERG, IKBKB, SMAD3, EZR, REL, BRAF, SALL4, BUB1B, CDC73, CREB3L1, CDKN1A, MTOR, PRCC, YOD1, TCF12, PDC, PBX1, ERCC2, GPC3, HERPUD1, GATA2, RET, LIF, BARD1, DCC, PMS2, CYLD, BCL2L12, TNFAIP3, ZCCHC8, MRTFA, SH2B3, PDGFRA, SFRP4, STAT5B, PPM1D, PRKCB, NFKB2, MDM4, MAP3K1, CDK6, TENT5C, CARD11, PER1, CSF1R, NONO, ERCC5, CHD2, PAX8, AK3, FAT4, ABL1, BMP5, SMARCB1, VHL, BRD4, ARID1B, RECQL4, BCL9L, CNTRL, AKT3, ZEB1, SI, TF, TSC1, IK, CTNNA2, SEPTIN5, TAT, RNF43, ZNF3, RSPO3, CD79A, SEPTIN6, SKI, ZNF19, DCTN1, RBM15, TRIP11, DNMT3A, STIL, CRTC3, RAP1GDS1, CASP8, ITGAV, TBX3, TBL1XR1, LCK, EWSR1, PRKAR1A, EGFR, GC, PTPN11, CDH1, FLCN, NSD3, PLCG1, AXIN1, MAPK1, HSP90AA1, BCLAF1, PDE4DIP, BCL9, LAT, CSF1, KIAA1549, ZNRF3, PDE4D, OTC, PAX7, SETD2, ERCC3, OLIG2, APOBEC3B, DDX6, PPP2R1A, JAK2, AR, XPC, DCAF12, TCF7, KDM5C, CTNND2, RGS7, PRPF40B, EPHA7, PTPRT, PBRM1, CDC6, SEPTIN9, ZNF429, PC, CYP2C8, EP300, SIRPA, MYCL, FANCD2, RAC1, POLD1, CTCF, SMO, GRIN2A, PAX3, MMUT, CD28, RD3, ATP1A1, ERBB3, F5, MDM2, NTRK3, CRNKL1, MUTYH, PSD, POLQ, SMAD4, NBEA, RUNX1, NTHL1, MLLT6, MYB, FIP1L1, TNFRSF14, CR1, ASPSCR1, TG, TFG, CANT1, CUL3, CS, PTCH1, NDRG1, PTPRB, HOXC13, WRN, GNAS, SDHA, DDX3X, C3, TMEM127, FANCA, ATIC, RECQL, TPR, MB21D2, CNBD1, BCORL1, CD209, H3C2, SUZ12, A1CF, CEP89, POU2AF1, CHEK2, SMC1A, SHTN1, LSM14A, NSD2, SMARCD1, CDC7, MITF, BCL11B, TCF7L2, MUC16, ROS1, CD274, HOXD11, FLT3, CREB3, NOTCH1, RAD51, F7, FNBP1, KLK2, LRP1, IDH1, NUMA1, NRG1, GNAQ, CA4, HIP1, NFKBIE, BRCA1, RPN1, PF4, SMARCE1, ERBB4, CDK4, LMO1, ARHGEF1, ATM, FANCF, MLLT10, ELF3, ZNF331, SRGAP3, RB1, CDK1, CREBBP, POLG, HOOK3, CA1, CCNB1, CCND2, SMARCA4, STK11, CD7, MSH2, GPHN, TFEB, ALDH2, THRA, PPFIBP1, ATRX, ETNK1, CSF3R, RBM10, SND1, BMPR1A, HOXA9, KIT, TFE3, RNF2, NAB2, RIN2, ABI1, PHOX2B, NFATC2, TGFBR2, C5, FOXO1, MAFB, TBL1X, CDX2, MUC1, SDC4, MUC4, CDKN2A, TAF15, AFF4, CAMTA1, CRLF2, PWWP2A, TNN, DNM2, PCM1, FOXP1, JAK3, KCNJ5, ARID2, EIF3E, SF1, ARHGAP5, TPM4, NFE2, KAT6A, SP6, MYH9, RANBP2, DCD, RABEP1, MAP2K2, CDH17, ARHGEF12, NCOA2, MTA1, CYSLTR2, FOXO4, IL6ST, BAP1, CIC, ZNF521, HOXA13, EML4, BRIP1, TFRC, PTPRC, ELK4, AKT1, LARP4B, ELN, PML, FAT3, NPM1, MYO5A, DDB2, HR, TK1, WWTR1, CCDC6, FANCC, WDCP, NIN, ERC1, NUTM1, BRD3, MAP2K4, CBFB, GOLGA5, ARID1A, JAZF1, RAF1, TAL2, BCR, AFF3, NFE2L2, TRIM2, ZBTB1, SSX1, CA2, SFPQ, SPECC1, BTK, TLX1, CBLC, NUTM2B, CD74, PDCD1LG2, ESR1, WT1, FIBP, BCL2L1, FAM47C, POLE, KMT2C, COL3A1, KIF5B, ECT2, STAT6, GATA3, RHO, ID2, KMT2D, MGA, PLAG1, EPHA3, FOXR1, ETV6, TRIM33, TRRAP, LRIG3, TP53, TAF1, H3-3A, RSPO2, CP, AIP, TEC, HOXC11, PALB2, BRCA2, MN1, PDCD1, APC, TMPRSS2, EBP, SP9, MAML2, TH, ZMYM3, FUBP1, KDM5A, PSIP1, TNK1, PRDM16, STAT3, LHFPL6, AK2, RPL22, USP6, BCL11A, MALT1, CTNND1, C6, SDHB, MSI2, RPL10, PAX5, MAP2K1, ARNT, SPEN, ZNF384, FBXO11, CDKN1B, DDX10, CD27, ACSL3, GOPC, NCKIPSD, RHOH, VTI1A, CHD4, CBLB, SP1, CRTC1, FBXW7, ALB, S100A7, ELL, GLI1, ERCC4, HNRNPA2B1, TSC2, TFPT, CACNA1D, PREX2, CDK12, GNA11, SF3B1, EIF1AX, PMS1, HOXA1, IKZF1, KMT2A, CBL, RSF1, BLM, RARA, QKI, KLF4, CSF3, TCP1, KL, STAG1, ACVR2A, PABPC1, ELF4, EZH2, TCEA1, THRAP3, PIK3R1, ETV4, FES, MET, ZNF479, ETV5, RCE1, ASXL1, MAP2, P2RY8, HMGN2, SETBP1, SPOP, AXIN2, ABL2, XPO1, NUP214, GAS7, DDIT3, EXT2, TPM3, PIK3CA, ITK, SOX2, IL7R, MPL, NOTCH2, CXCR4, PRKACA, ARAF, CD79B, GK, FOXA1, STRN, COL2A1, CUX1, CLTC, TP63, MYOD1, PAFAH1B2, CALR
Column: 41525_2021_229_MOESM2_ESM.xlsx-Supplementary_Data_1b-Unnamed_6
Caption: Table **1**  Supplementary Data 1

Genes (789): A1CF, CHST11, FANCA, MTOR, TRIM24, MDM4, ZNF3, FGFR2, PTEN, RPN1, PTPN6, F7, NFKBIE, DUX4, DEK, TP53, COL1A1, LCK, ARID1A, KDM6A, APC, ITK, PIM1, CANT1, RB1, SDHB, STAT3, MAL, STRN, BRAF, ERCC2, LCP1, TBL1X, MUC4, CA4, FLT4, MAP2K4, PALB2, NFKB2, KRAS, RHOA, CUX1, RBM10, BARD1, SIRPA, ELN, RGPD3, RD3, BCL2L1, ID2, CD2, ASXL2, QKI, F12, DGCR8, VHL, NONO, YWHAE, CD79B, H3-3B, KLF6, ARNT, AKT1, EPHA3, ARHGEF12, NOTCH2, POLD1, NSD2, NUP98, BRD4, TET1, ELF3, DCC, TFE3, CA2, RAC1, ERBB3, CD28, GC, GNA11, GATA1, SMARCE1, MPL, MITF, TMPRSS2, IKZF1, SRSF3, PRF1, LMNA, MAP2K1, TG, LAT, GATA2, ASPSCR1, SBDS, PPFIBP1, IDH1, CP, LIFR, TAL1, ZRSR2, DCAF12, AKT2, MALT1, ATP2B3, PICALM, ERBB2, EIF1, BIRC6, PTPRK, ERCC3, TGFBR2, SETBP1, LRIG3, TLX1, PRPF4, TBXT, USP6, TPR, KDM5A, SFPQ, TAF15, CDX2, CTNNA2, CNBP, PMS2, DDIT3, PER1, ETV1, TRAF7, HIP1, CHD4, TNFAIP3, AMT, FNBP1, RP1, HMGA1, STIL, RPL10, C2, F3, PF4, SF1, EGF, EP300, NUTM2B, DROSHA, HR, SH3GL1, RALGDS, FOXO1, OTC, FBLN2, LARP4B, BCL3, CNTRL, SLC34A2, HOXD1, STAT6, EGFR, FBXW7, BLM, FGFR3, TBP, ERCC4, FKBP9, FANCC, TCF7, HLA-A, FGFR1, FLT3, TNF, HOOK3, PRRX1, TPM3, NTRK1, RAD51B, ABL2, LARP4, CTNNB1, NT5C2, PTPN13, RECQL4, NBEA, SUZ12, FIBP, LPP, SMAD3, TNFRSF17, ZNF2, CBLC, NACA, KIF5B, FHIT, NCOA1, FAM131B, TSC2, XPC, RAN, FAH, CDK6, LSM1, DDB2, TK1, FBL, FAM135B, COX6C, C3, MTCP1, NFE2, UBR5, COL3A1, NDRG1, CDKN1B, NUTM1, EZR, LRP1B, PRPF40B, NTHL1, RARA, SPOP, PDE4D, FST, ATM, MSH2, NUTM2A, CHD7, PRKAR1A, ACKR3, ACVR1, SEPTIN6, MLLT3, AFF3, KDSR, MLH1, SP9, TEC, TNC, CDH17, CYLD, COL2A1, POLG, NAB2, HSP90AA1, SRC, EML4, GOLGA5, KMT2D, TBX3, PRDM2, CSF1, CD274, AK2, PMS1, BCLAF1, BRCA2, AFF4, PRCC, B2M, MTA1, MYO5A, NPM1, RSF1, GNAS, ITGAV, HIC2, EPAS1, ECT2, KLK2, AK3, H3-3A, EPHA7, AXIN2, CREB3L1, TP63, NT5C, RANBP2, NTRK3, EBF1, KIT, MYC, SS18, MYB, RHOH, IKBKB, STAG2, CTNND2, BUB1, KL, ZNF384, FOXP1, PAX8, CBLB, TAT, ZFHX3, MECOM, F5, KMT2A, MAML2, CDK12, CREB1, CDKN1A, USP8, SALL4, CCNE1, WAS, RAP1GDS1, RECQL, JAK3, STAG1, TFEB, EBP, TRRAP, ETV5, FAT4, CREB3, MNX1, BUB1B, CDC73, GNAQ, THRAP3, BAP1, MLLT6, SUFU, SKI, PDE4DIP, ROS1, KAT6A, ALDH2, HMGN2, PIK3CB, IL7R, WT1, AFDN, RUNX1, RMI2, MAP2, WRN, KAT7, C7, EED, MAP3K1, RHO, PWWP2A, SPEN, UBP1, FSTL3, PRDM1, CYP2C8, EPS15, MLF1, NIN, NSD1, PTPRB, CSF3R, PC, SP1, AK1, PML, PABPC1, MSH6, CCND3, PLAG1, KCNJ5, IL7, EIF3E, CREBBP, CBL, TF, RPL22, JAZF1, U2AF1, KAT6B, WWP2, BIRC3, ZBTB16, ETNK1, HNRNPA2B1, BCL9L, CSMD3, IL6ST, JAK2, MET, UTY, SI, CCNB1IP1, PIERCE2, HIF1A, KNL1, AFF1, PTK6, CALR, XPO1, POT1, FOXR1, IL2, NFIB, LRP1, TBL1XR1, SF3B1, MYH9, ACSL6, GOPC, MRTFA, TNK1, FAS, CDH10, RET, ZNF331, AIP, PDCD1LG2, PDGFRA, PPM1D, AKT3, CDC6, TPM4, CCNB1, BMP5, FCRL4, NRAS, ABI1, KTN1, BCL6, ATF1, CACNA1D, CSF3, HMGA2, PTPN1, CNOT3, MYH11, BCOR, CRTC1, FES, SGK1, MAPK1, PRDM16, SRGAP3, TSHR, DDX6, FUS, PAX7, AKAP9, GPHN, MLLT1, SDHA, EWSR1, BCL2L12, CD79A, FIP1L1, RPL5, CEP43, PRKACA, FAT1, PPP6C, DNM2, VTI1A, ATP1A1, DDX1, CDH1, MUTYH, SMARCA4, HOXA13, ZNF429, ZMYM3, CBFA2T3, SMC1A, CARD11, TRIM3, FBXO11, RCE1, WDCP, DDX10, ETV6, DDX5, KDM5C, RABEP1, SET, IL21, ALK, KNSTRN, CDC7, GK, FUBP1, KLF4, MAP2K2, PPP2R1A, DAXX, CTCF, CLP1, NCOR2, CREB3L2, TERT, ISX, CHD2, RUNX1T1, CCDC6, CD209, CD74, TNFRSF14, CNTNAP2, CTNND1, TENT5C, PDGFB, MAX, REL, EZH2, CUL3, FOXO3, AR, LASP1, SYK, TMEM127, DRG1, EXT1, POU5F1, RGS7, ARHGAP26, TET2, ARID2, PBRM1, MED12, BCL2, FH, P2RY8, SEPTIN5, FLI1, SDHC, CRTC3, MB21D2, BCR, ACVR2A, GRM3, DNMT3A, RIN2, NCOA2, SSX1, CHEK2, TAF1, APOB, KIAA1549, LSM14A, HEY1, MDM2, TRIM27, RSPO2, NCKIPSD, FCGR2B, ELF4, LMO1, DCD, PIK3R1, ERCC5, ATIC, ZEB1, CDK1, HOXD13, FANCG, AXIN1, ZNF19, ACSL3, CEP89, ABL1, PSD, FANCE, CLTC, ID3, NUMA1, CDKN2A, DCTN1, MMUT, BCL11A, IDH2, SETD2, CAMTA1, IL21R, TNN, HERPUD1, ATR, MED1, STAT5B, MSI2, PAX3, RNF2, PTPN11, GLI1, CR1, GRIN2A, NFATC2, BRCA1, PCM1, MUC1, TCP1, TFG, IST1, RCC2, PAFAH1B2, PHOX2B, MB, PARG, NFE2L2, PRKCB, TRIP11, COA1, MGA, PLCG1, BRIP1, ELK4, NR4A3, NF1, ZNF479, CIITA, SH2B3, RNF213, WNK2, BRD3, SDHD, LIF, VAV1, MLLT10, ZNRF3, TCF12, HRAS, SP6, FANCD2, PTPRT, GATA3, ETV4, GAS7, SSX2, SP8, HNF1A, RAD21, RLF, NF2, NUP214, FLCN, LZTR1, CYSLTR2, IL6, NSD3, NRG1, DICER1, MUC16, FOXA1, CCND2, CER1, SLC45A3, TCF3, PTCH1, WWTR1, FOXO4, PAX5, THRA, PREX2, PPARG, TCEA1, KMT2C, LEF1, SS18L1, PSIP1, TFRC, ID1, SHTN1, TRIM33, MYH1, ATRX, TCF7L2, BCL11B, NCOA4, MAP3K13, ANK1, KEAP1, DDX3X, LHFPL6, ELL, ERG, ERC1, ERBB4, SMARCD1, GPC3, F2, SMAD2, HSP90AB1, ZCCHC8, BCL7A, FLNA, RNF43, PDGFRB, RSPO3, RDM1, XPA, SDHAF2, BTK, BCL10, SDC4, CHCHD7, CDK4, RBM15, CD7, CDKN2C, ASXL1, MEN1, KDR, BMPR1A, SMAD4, CDH11, SMO, S100A7, PTPRC, CIC, CASP8, CCND1, CRLF2, SFRP4, PBX1, ARHGEF1, STK11, MSN, IK, CBFB, ROBO2, ARAF, ARC, DDR2, PDCD1, MN1, IRF4, TRIM2, CCR7, SEPTIN9, SMARCB1, CHIC2, RNF4, NCOR1, PDC, CXCR4, CNBD1, ZBTB1, BCORL1, ARID1B, C6, TCL1A, BCL9, FGFR4, TH, ZNF521, CD27, POLQ, CLTCL1, CA1, TFPT, WIF1, ARHGAP5, TSC1, CCNC, SPECC1, CSF1R, NOTCH1, CARS1, PIK3CA, EIF1AX, LMO2, HOXA1, ECT2L, APOBEC3B, POU2AF1, OXR1, CLIP1, C5, RAD51, MYD88, HLF, RAF1, PHF6, EIF4A2, FAT3, CRNKL1, NBN, TOP1, DCT, SND1, MT3, EXT2, CS, JAK1, ESR1, GMPS, ALB, POLE
Column: 41525_2021_229_MOESM2_ESM.xlsx-Supplementary_Data_1b-Unnamed_9
Caption: Table **1**  Supplementary Data 1

Genes (663): TRAF7, EPS15, ERBB4, PTPRB, ELF4, BMPR1A, CACNA1D, STIL, KRAS, KDR, OMD, FST, HLA-A, MAPK1, FAT3, PRPF4, CDKN2A, IL7R, IST1, ACVR2A, NUTM2A, FOXL2, DCD, CHST1, TRIM2, TFPT, CBFA2T3, MB21D2, HOXD1, TCF3, FOXA1, GOPC, TOP1, SUFU, SND1, RCC2, CSF3, TNF, AXIN1, GNAQ, WWP2, GATA3, MYCN, CRNKL1, ZNRF3, CRTC1, SDC4, NSD1, EIF1AX, PPM1D, BCL3, BRAF, GNA11, PML, TSC1, EZR, TPR, PIM1, NFIB, CIITA, ERCC3, CDH11, LRP1B, SETBP1, PBX1, PPP6C, ERCC5, ROS1, PSIP1, TGFBR2, FBLN2, POU2AF1, TCEA1, ECT2L, CREB3, POLQ, PAX3, BCORL1, MLLT11, NR4A3, TAL2, FANCA, CER1, NACA, MUC16, PTPRC, PLAG1, CNTNAP2, AMT, HOXA11, HSP90AB1, REL, NFKB2, SDHA, RANBP2, CTCF, PRCC, LASP1, MUC4, HNF1A, RSF1, POLE, ATRX, FBXW7, CARS1, RAF1, DDR2, SMAD2, CDH17, USP6, ZNF479, ARHGAP26, RPL5, MB, NUTM2B, FANCC, BCLAF1, PRF1, BCL11A, SP8, FKBP9, MYB, FAM47C, RHO, HIF1A, EP300, RB1, ATP2B3, ELF3, DCC, MYOD1, OTC, EGFR, AKT1, MT2A, PDGFRA, ZNF2, PTPRK, TEC, KAT6A, SP6, H3-3B, RAD51, CHIC2, TCF12, CCR7, PIK3R1, RGS7, C3, EPAS1, ISX, CDK1, SDHC, WWTR1, IRF4, ANK1, CDX2, FLNA, CTNNA2, RDM1, MAP2K1, CREB3L1, KLF6, RGPD3, TRIP11, RALGDS, YWHAE, CAMTA1, RBM15, HMGA2, PICALM, GPC3, RCE1, FAS, A1CF, TBXT, AMER1, CBFB, LRP1, TAF15, NF2, SUZ12, ZFHX3, ZNF429, LMNA, BRCA1, NDRG1, FUS, PRRX1, CTNNB1, AFF1, MAP2, PTPRT, MECOM, MNX1, IL7, FIP1L1, TET1, PTEN, MN1, CBL, KIT, TPM4, TNC, ARID1A, CHEK2, AK2, CHD2, EIF4A2, SI, HOXC11, RET, RPN1, PARG, KAT7, SPOP, PAX5, TLX1, CHST11, STAT3, LCP1, UBP1, RAC1, JAZF1, TRIM24, IL2, WDCP, MYCL, SGK1, ETV6, PRKAR1A, IKZF1, MED1, BTK, F3, HOXA1, CREB3L2, MSH6, PC, H4C9, SALL4, TNFRSF17, MAF, SDHD, C7, FANCE, KDM5A, KDSR, PIK3CA, GRM3, FAH, SRC, RUNX1, TNFAIP3, H3-3A, ELK4, RAP1GDS1, ITK, STRN, ID2, EPHA7, MDM2, LHFPL6, PAX7, CDK6, MTOR, ARID2, CD7, RIN2, AK1, CCNB1, TBX3, PIK3CB, EIF1, KTN1, CHD4, CD79A, CREB1, DDX10, AFF3, MYO5A, F5, FEN1, PTCH1, ATR, ARID1B, NKX2-1, PALB2, STAT5B, DNAJB1, SF1, GMPS, DCAF12, MRTFA, ATP1A1, LZTR1, CCNE1, DDX1, AKT3, COL2A1, OLIG2, SS18L1, SRSF3, TMEM127, TERT, PDE4D, MSH2, KNL1, CANT1, BUB1, CA4, FNBP1, BUB1B, POU5F1, NFATC2, DCTN1, BCL11B, F7, AXIN2, AIP, SMC1A, MEN1, RUNX1T1, DICER1, WT1, CSF1, ERBB2, BRIP1, DDX5, MAX, TBP, CBLB, FOXP1, CXCR4, CD209, LEF1, ALK, RHOH, MMUT, IKBKB, BCL2L12, NPM1, SIRPA, ECT2, BCOR, HOXA9, NUP98, HOXD13, COL1A1, CD28, TNN, HLF, EPHA3, STAT6, ETV1, CD2, FGFR2, CDKN1B, PHOX2B, MAP3K1, HSP90AA1, ABI1, EZH2, DROSHA, GAS7, CDH1, ARC, MED12, EBF1, TP63, EXT1, FANCG, ASXL2, PCM1, CEP43, MDM4, BCR, CNBP, MUC1, CA1, WNK2, HOOK3, LMO2, XPA, CYP2C8, DNM2, DAXX, DGCR8, MAP3K13, PRDM16, FANCF, DEK, NF1, SBDS, NSD3, ETNK1, HOXC13, TFEB, ESR1, AR, FANCD2, MYH9, NOTCH2, HIP1, SMAD4, TCL1A, HMGN2, C2, CCR4, MALT1, DDX6, PPFIBP1, TCP1, CTNND1, ABL1, ARNT, FAT1, NCOA1, CDKN2C, SMARCA4, FOXO1, NFKBIE, RPL10, HR, TRIM33, TSHR, TMPRSS2, PABPC1, POT1, GC, NCOR2, IL6, BCL7A, AKT2, FCRL4, CD27, VHL, SS18, TK1, GPHN, CDH10, ERCC2, BMP5, KDM6A, SOX2, QKI, FOXO4, VTI1A, TF, PRDM1, BCL9, DDX3X, TFRC, PHF6, YOD1, CHD7, SP1, BRCA2, ACSL3, MSN, SHTN1, GRIN2A, SLC45A3, CD274, CDKN1A, IL21R, MLLT3, SEPTIN6, TBL1XR1, CARD11, BIRC6, SF3B1, FAT4, ACKR3, TCF7L2, SRGAP3, PDGFB, SMARCB1, SET, CLIP1, CCDC6, PAX8, MLLT1, MLF1, CSMD3, TRRAP, SLC34A2, AFF4, MYC, ITGAV, CD79B, BRD3, PRKACA, TFE3, CYSLTR2, LIFR, TENT5C, HMGA1, ID1, ELN, TNFRSF14, SMAD3, KAT6B, NBEA, RSPO2, PMS1, TBL1X, DRG1, CALR, STAG1, XPC, NRAS, RAD51B, PSD, CDC73, COL3A1, SMARCD1, NTRK3, EXT2, HEY1, SPECC1, ELL, ERC1, LSM1, TRIM3, FGFR3, PDCD1LG2, ACVR1, HIC2, MAP2K4, ETV4, TLX3, SH2B3, BCL10, ERCC4, HNRNPA2B1, COA4, PMS2, RNF43, CSF1R, MLH1, CNTRL, DCAF12L2, PLCG1, ASXL1, IRS4, SEPTIN9, ASPSCR1, SETD2, TSC2, CCND3, BCL9L, PTPN13, CSF3R, ZNF331, FES, RARA, BCL2L1, RNF4, CCNB1IP1, RSPO3, MAFB, ARHGAP5, GATA2, XPO1, CUX1, CEP89, RECQL4, MET, MITF, RAD21, UBR5, KNSTRN, BCL2, JAK1, ZMYM3, ABL2, FOXO3, LIF, MT3, FLI1, KLF4, ERBB3, PRDM2, KMT2C, THRA, CDC6, COA1, DCT, PPP2R1A, KMT2D, ACSL6, PTK6, MLLT6, FLCN, HERPUD1, GNAS, ZBTB16, CTNND2, BAP1, EIF3E, JUN, ROBO2, SMO, NT5C, ETV5, PDCD1, P2RY8, EML4, ATM, CR1, MGA, DNMT3A, ARHGEF12, APC, NONO, GK, SMARCE1, LSM14A, SDHB, HOXD11, IL21, RAN, BRD4, FBL, F2, PREX2, PCBP1, CCND1, TAT, CREBBP, SKI, SPEN, ZNF3, PDGFRB, EBP, LARP4B, ZNF521, CCNC, CUL3, MAL, RNF2, ZCCHC8, RBM10, ZNF384, DDB2, JAK3, NUTM1, FUBP1, SFRP4, SFPQ, FCGR2B, FAM135B, TRIM27, HOXA13, LPP, PRKCB, CCND2, SH3GL1, LARP4, EGF, FHIT, EWSR1
Column: 41525_2021_229_MOESM2_ESM.xlsx-Supplementary_Data_1b-Unnamed_12
Caption: Table **1**  Supplementary Data 1

Genes (526): CHEK2, MAX, BCL11A, MAF, TPM3, LARP4B, CD74, CARD11, TF, H3-3B, BIRC6, CDK1, SDHB, PTPRB, LIFR, FGFR2, ERBB4, UBP1, FAM131B, ANK1, KL, RHOH, RET, TP53, ZNF2, APC, NFIB, HOXA11, CIC, BUB1, ATR, SRC, TENT5C, TOP1, PDGFRB, MDM4, CDKN2A, EGFR, RDM1, YOD1, MYH1, LMNA, IKBKB, GNA11, TSHR, BRCA1, ATM, KRAS, SSX1, TNFRSF14, MYB, ERBB2, PBRM1, NFATC2, DRG1, MYC, NIN, MET, ZBTB1, SDHC, DUX4, LHFPL6, STAG1, POU5F1, ID3, HRAS, FSTL3, PDCD1LG2, DDX5, RIN2, FEV, PPARG, RLF, CEP43, CREB1, TRIM2, CD2, ASXL1, CDC73, EIF4A2, SYK, ATF1, TH, ARID2, SEPTIN6, ETV1, ERCC4, GC, LRP1, MYO5A, POU2AF1, FAM47C, SFPQ, ERG, PBX1, MYH9, CYP2C8, EPAS1, FBLN2, KAT6B, FH, TRRAP, AXIN2, MSI2, NUP98, F7, KTN1, CA4, AFDN, FOXR1, GATA2, ETNK1, NKX2-1, CBFB, MUC4, SMAD4, ATP1A1, XPO1, CYSLTR2, GAS7, COL1A1, IL6, FGFR1, STIL, SRGAP3, BCL3, IL7R, HMGA2, LCK, FLI1, YWHAE, FST, NF1, LARP4, ALK, TRAF7, LIF, KLK2, APOBEC3B, FAT4, XPA, DNMT3A, MDM2, FBL, TFEB, EZR, MSN, DCTN1, TCP1, RNF213, CDH17, PAX5, COL3A1, PLCG1, TEC, CR1, NCOR1, GMPS, BLM, MB, SUZ12, KIT, LRP1B, EML4, ROS1, MYCL, MTCP1, TCL1A, CHD7, CBLB, ARHGAP26, THRA, COL2A1, MYOD1, NCKIPSD, ASPSCR1, FOXO1, AR, CAMTA1, ZNF3, KDM6A, PDGFB, CCNB1, H3-3A, ID1, EN1, PMS2, GNAS, C7, NCOA4, PER1, KIAA1549, ACSL3, DCC, FUS, STRN, RABEP1, MTOR, ERCC3, NONO, NUTM1, CRTC1, BCLAF1, TP63, NOTCH1, DDX6, AK2, NOTCH2, HOXD13, FHIT, PRRX1, IL21, THRAP3, BRD4, FCRL4, SGK1, RMI2, C3, FLT4, A1CF, ZCCHC8, WAS, TNN, GRIN2A, PDE4D, DAXX, GNAQ, CHD4, ATIC, FGFR4, BUB1B, FOXO4, BCOR, CNTNAP2, RSPO2, H3C2, CUX1, IL21R, NFE2, RSPO3, LCP1, CCND2, EGF, TBL1X, PIK3CB, CSF3, WWTR1, CSF3R, BCR, RAN, PHOX2B, PPFIBP1, FANCA, VAV1, FLT3, CASP8, MGA, CYLD, DNAJB1, ARHGEF1, SLC45A3, AXIN1, AKT3, CD79B, TFRC, ZBTB16, DCAF12, NUP214, NFKB2, ZNF384, MLF1, AKAP9, SFRP4, CDKN1A, ELL, HIP1, ZNF19, CNOT3, PDGFRA, IKZF1, FANCD2, HSP90AA1, MUC16, KCNJ5, RBM10, CCR7, OLIG2, CLIP1, EED, NUTM2A, PABPC1, STAT3, HR, WWP2, SHTN1, TPM4, EZH2, MED1, PCM1, FNBP1, FAT3, PICALM, MAML2, RAD51B, OXR1, SMARCA4, MLLT6, CSF1, ROBO2, MAP3K1, BARD1, LAT, CUL3, RHOA, AKT1, RHO, RGS7, RALGDS, PRPF40B, RAC1, HLA-A, COA1, DROSHA, ARNT, ZNF429, REL, TCF7, PLAG1, ID2, RECQL, CCND1, DDX10, KDM5A, RARA, ATP2B3, TBXT, DCAF12L2, EXT2, CDH1, NR4A3, CBFA2T3, GATA1, FOXA1, MPL, LZTR1, PRDM16, CD27, C6, STAG2, DDR2, KMT2C, KDM5C, FAS, HERPUD1, TAT, ELF3, AK3, CBLC, NAB2, PCBP1, FAM135B, RUNX1, TRIM27, MT2A, PTK6, USP8, PRCC, ACSL6, MNX1, LSM14A, CDH11, CRTC3, FUBP1, NRG1, AFF3, PRKCB, MYCN, FLCN, CDC7, VTI1A, TNF, DCD, MECOM, CSMD3, PAFAH1B2, ACKR3, NCOR2, CCNE1, MAL, CD209, PRDM1, NCOA1, CHST1, MB21D2, RP1, CA1, HOXA13, BCL6, ECT2, RCC2, WT1, KMT2A, TG, DNM2, ESR1, FOXO3, RBM15, S100A7, CHST11, NSD3, CP, KNL1, SDC4, NTRK1, HOXC13, USP6, IL2, TERT, EIF3E, ISX, PF4, PRDM2, POT1, PAX7, PTPRT, KMT2D, CALR, ZNF521, IK, TMPRSS2, STK11, HOXD11, MED12, CDX2, ERCC5, RPL5, LPP, SP1, VHL, IDH1, MITF, POLQ, ABL1, FCGR2B, BTK, CNTRL, RGPD3, SOCS1, CA2, BMPR1A, SND1, ZMYM3, BCL9, TAF15, CREBBP, B2M, CNBD1, PMS1, BCL7A, NFE2L2, EXT1, JAK2, TCF3, GOLGA5, CTNND2, MLLT10, MYH11, ACVR1, PRPF4, PPP2R1A, LMO1, SP6, RPL10, AK1, NACA, BCL10, MUTYH, WNK2, PDCD1, ETV5, TBX3, CTNNA2, CD28, BCL2, ERCC2, AFF4, RANBP2, MN1, CHD2, ZNF479, TRIM33, MUC1, TSC1, ZNRF3, TAL1, RPN1, PPP6C, GPHN, BCL2L1, PSD, SMAD3, RAD21, PDC, BCL11B, SS18L1, PTPRC, TAF1, KIF5B, SPOP, ARHGEF12, ZNF331, IL6ST, CLP1, P2RY8, NTRK3, SLC34A2, CEP89, PAX8, BRD3, CDK12, SP8, ARC, GATA3, SIRPA, SPECC1, PTPN6
Column: 41525_2021_229_MOESM2_ESM.xlsx-Supplementary_Data_1b-Unnamed_15
Caption: Table **1**  Supplementary Data 1

Paper: PMC8361094 (part 2 of 21)
